Paper: PMC10014615
Gene lists read by software from the paper's tables and supplementary files (Rummagene). Names were converted to human gene symbols, whatever the organism studied; row order is not kept.

Column: Table3.CSV--Unnamed_1
Caption: Click here for additional data file
Genes (1915): AARS1, AARSD1, ABCC10, ABCF2, ABL1, ABLIM1, ACADM, ACAP2, ACAT1, ACAT2, ACBD3, ACER3, ACO1, ACO2, ACOT13, ACOT7, ACSL1, ACSS3, ACTG1, ACTN1, ACTR1A, ACTR2, ACTR3, ADAM10, ADAM12, ADAM19, ADAM9, ADAMTS12, ADAMTS2, ADAMTS6, ADAMTSL1, ADGRL4, ADH5, ADI1, ADIRF, ADRB2, AGGF1, AHCY, AHNAK, AHNAK2, AHSA1, AIDA, AIFM2, AIMP2, AK3, AK5, AKIRIN2, AKR1B1, ALCAM, ALDH18A1, ALDH1L2, ALDH9A1, ALDOA, ALKBH5, ALOX5AP, ALPK2, AMD1, AMY2B, ANAPC16, ANAPC5, ANAPC7, ANGPTL2, ANGPTL4, ANKHD1, ANKIB1, ANKRD10, ANKRD28, ANKRD50, ANP32B, ANTXR1, ANXA11, ANXA2, ANXA3, ANXA5, ANXA6, ANXA7, AP1S1, AP1S2, AP2A1, AP2A2, AP2B1, AP2M1, AP2S1, AP3B1, AP3S1, APCDD1, APCDD1L, APEX1, APMAP, APOBEC3C, APOC1, APOE, APRT, AQP1, AQR, ARF1, ARF3, ARF4, ARFGEF3, ARGLU1, ARHGAP21, ARHGAP22, ARHGAP27, ARHGAP29, ARHGEF7, ARL1, ARL2, ARL2BP, ARL3, ARL6, ARL6IP4, ARL8B, ARLN, ARMC9, ARMCX2, ARNT2, ARPC1A, ARPC1B, ARPC2, ARPC3, ARPC4, ARPC5, ARPC5L, ARSB, ARSJ, ASAH1, ASB1, ASPH, ATIC, ATN1, ATOH8, ATOX1, ATP1A1, ATP1B3, ATP5F1A, ATP5F1C, ATP5F1D, ATP5F1E, ATP5MC1, ATP5MC2, ATP5MC3, ATP5MG, ATP5PB, ATP5PD, ATP5PF, ATP5PO, ATP6AP1, ATP6V0B, ATP6V0D1, ATP6V0E1, ATP6V1A, ATP8B1, ATP8B2, ATP9A, ATRN, ATXN10, ATXN1L, AUH, AXL, AZI2, B3GNT9, B4GALT1, B4GAT1, BABAM1, BACE1, BAG2, BAG3, BANF1, BAX, BAZ1B, BCAP29, BCAP31, BCKDHA, BCL6, BDNF, BET1L, BEX3, BFAR, BGN, BHMT2, BICD2, BIRC3, BLVRB, BMPR2, BRCA2, BRK1, BRWD1, BTF3, BTG1, BTG2, BUB3, BYSL, BZW1, C11orf24, C11orf58, C11orf98, C12orf75, C14orf119, C19orf53, C1QBP, C1QTNF1, C1QTNF5, C1orf122, C1orf21, C1orf216, C1orf52, C3AR1, C6orf120, C9orf72, CABIN1, CACNB3, CALCOCO2, CALD1, CALM1, CALM3, CALR, CALU, CAP1, CAPN2, CAPNS1, CAPRIN1, CAPZA1, CAPZB, CARD11, CAT, CAV1, CAV2, CAVIN1, CAVIN2, CAVIN3, CBR1, CBS, CBX1, CCBE1, CCDC47, CCDC50, CCDC6, CCDC69, CCDC8, CCDC80, CCDC86, CCDC92, CCN2, CCN4, CCNG2, CCNI, CCNK, CCT3, CCT4, CCT5, CCT6A, CCT7, CCT8, CCZ1B, CD109, CD164, CD248, CD276, CD2BP2, CD40, CD59, CD74, CD93, CD99, CDC123, CDC37, CDC42, CDC42EP3, CDC50A, CDC73, CDH11, CDH2, CDH4, CDK11B, CDK2AP1, CDK4, CDK9, CDKN1A, CDKN2B, CDKN2C, CDR2, CDT1, CEBPB, CEBPD, CEMIP, CENPB, CENPN, CERCAM, CFL1, CGGBP1, CHEK1, CHID1, CHMP1B, CHMP2A, CHMP2B, CHMP3, CHMP4B, CHN1, CHP1, CHPF, CHPF2, CHST2, CHST3, CIAO1, CIPC, CIRBP, CIRSR, CKAP4, CKAP5, CKB, CKS2, CLDN1, CLDN11, CLIC2, CLIC4, CLIP3, CLIP4, CLK4, CLMN, CLN6, CLPP, CLPTM1, CLPX, CLSTN1, CLTA, CLTB, CLTC, CMTR1, CNN1, CNN2, CNN3, CNP, CNPY2, CNPY4, COA4, COA7, COG1, COG8, COL11A1, COL12A1, COL16A1, COL1A1, COL1A2, COL3A1, COL4A1, COL4A2, COL5A1, COL5A2, COL6A1, COL6A2, COL6A3, COL7A1, COL8A1, COL9A3, COLGALT1, COMP, COMT, COPA, COPB1, COPB2, COPE, COPG1, COPS4, COPS6, COPS8, COPS9, COPZ1, COPZ2, CORO1C, COTL1, COX4I1, COX5B, COX6A1, COX6C, COX7A1, COX7A2, COX8A, CPD, CPEB4, CPED1, CPQ, CPSF2, CPSF3, CPT1A, CPVL, CRABP2, CREB3, CREB3L1, CREBL2, CREG1, CRK, CRKL, CRYAB, CS, CSDE1, CSK, CSPG4, CSRP1, CSTF3, CTHRC1, CTNNB1, CTSC, CTSS, CTTN, CUL4A, CXCL12, CXCL16, CXCL5, CYB5A, CYB5B, CYB5R3, CYGB, DAD1, DAP, DARS1, DAZAP2, DBI, DBN1, DCAF13, DCAF7, DCBLD2, DCTN1, DCTN2, DCTN6, DCUN1D5, DDAH1, DDB1, DDOST, DDR2, DDX1, DDX17, DDX27, DDX3X, DDX42, DDX47, DDX5, DDX56, DECR1, DEGS1, DEPP1, DFFA, DGAT1, DHX15, DHX32, DHX9, DIABLO, DIXDC1, DKK1, DLGAP4, DNAJA1, DNAJB11, DNAJB2, DNAJC10, DNAJC11, DNAJC5, DNAJC7, DNAJC8, DNAJC9, DNMT1, DPM2, DPYSL3, DRAP1, DRG1, DSE, DSEL, DST, DSTN, DTD1, DTX4, DUSP3, DUSP5, DUSP6, DYNC1H1, DYNC1LI1, DYNC1LI2, DYNLT1, DZIP1, E2F4, EBNA1BP2, EBP, ECHS1, EDC4, EDF1, EDNRA, EEF1B2, EEIG2, EFCAB14, EFEMP1, EFEMP2, EFTUD2, EHD2, EHD3, EI24, EID1, EIF1B, EIF2AK1, EIF2AK4, EIF2B1, EIF3A, EIF3B, EIF3D, EIF3G, EIF3I, EIF3K, EIF4A1, EIF4E2, EIF4EBP1, EIF4EBP2, EIF4G1, EIF4G2, EIF4H, EIF5A, EIF6, ELOB, ELOVL1, ELP2, EMC3, EMC4, EMC7, EMD, EMILIN1, EMP1, EMP2, ENDOD1, ENO1, ENSA, EPAS1, EPHA3, EPHB2, EPHX1, EPM2AIP1, EPRS1, ERAP1, ERCC1, ERCC2, ERGIC1, ERGIC3, ERH, ERP29, ERP44, ERV3-1, ESD, ESPNL, ESYT1, ESYT2, ETFA, ETV5, EVA1B, EVC, EWSR1, EXOC3, EXOC4, EXOSC7, EXT2, F11R, F2R, FAAH, FADD, FADS1, FAF2, FAM107B, FAM167A, FAM199X, FAM241A, FAM32A, FAM50A, FAM53B, FAM8A1, FAP, FARP1, FARSA, FASN, FASTKD4, FBN1, FBN2, FBXL17, FBXO3, FBXO7, FBXO8, FCER1G, FCHSD1, FDFT1, FERMT2, FEZ2, FFAR4, FGD1, FGF14, FGFR1, FH, FHIP1B, FIBP, FILIP1L, FJX1, FKBP10, FKBP11, FKBP1A, FKBP9, FLNA, FLNB, FLT1, FN1, FNBP1L, FNDC3B, FNTA, FOSL1, FOXD1, FOXK1, FOXL1, FOXO1, FRY, FRZB, FSCN1, FSTL1, FTSJ3, FUCA2, FUT1, FYRD1, FZD1, FZD2, FZD4, G3BP1, G3BP2, GABARAPL1, GABARAPL2, GABRE, GADD45GIP1, GALC, GALK1, GALNT10, GALNT2, GANAB, GAPDH, GARRE1, GARS1, GART, GAS6, GBP4, GCN1, GDF11, GDI1, GDI2, GFPT1, GFPT2, GHITM, GINM1, GJA1, GLCCI1, GLG1, GLI3, GLIPR1, GLOD4, GLUD1, GLYAT, GMPPB, GNA11, GNA12, GNAI1, GNAI3, GNAQ, GNG10, GNG11, GNG5, GNL2, GNL3, GNPNAT1, GNS, GOLGA5, GOLPH3, GOLT1B, GOT1, GOT2, GPAA1, GPC6, GPCPD1, GPR39, GPT2, GPX3, GPX7, GPX8, GRB2, GRHPR, GRIPAP1, GRK3, GSN, GSPT1, GSS, GSTM2, GSTO1, GTF2IRD1, GTF3C6, GYPC, H1-10, H2AZ1, H3-3B, HACD3, HADH, HADHA, HADHB, HAPSTR1, HARS1, HAS2, HASPIN, HAVCR2, HAX1, HCN2, HDLBP, HEATR1, HEATR5A, HEBP2, HECA, HEXB, HGH1, HGS, HHEX, HIBADH, HIF1A, HIRA, HIVEP3, HK1, HM13, HMGA2, HMGN1, HMGN2, HMGN3, HMGN5, HNMT, HNRNPA1, HNRNPA2B1, HNRNPAB, HNRNPD, HNRNPR, HNRNPUL1, HNRNPUL2, HOMER3, HOXC10, HOXC8, HPRT1, HPS6, HS3ST3A1, HS3ST3B1, HSBP1, HSD17B11, HSDL2, HSP90AB1, HSP90B1, HSPA4, HSPB1, HSPB8, HSPE1, HSPH1, HYCC1, IARS1, IARS2, ICMT, IDH1, IDH3G, IER5, IFNAR1, IFNE, IFT57, IGF2BP2, IGFBP4, IGFBP7, IGIP, IK, IKBIP, IL13RA1, IL1R1, IMMT, IMPA2, IMPDH2, INF2, INHBA, INO80E, INSIG1, INSYN2B, INTS1, INTS11, INTS13, IPO13, IPO4, IPO5, IPO9, IQGAP1, IRAK1, IRS2, ISCU, ITGA1, ITGA10, ITGA4, ITGA5, ITGA9, ITGAV, ITGB1, ITGB5, ITGBL1, ITM2B, ITPKB, ITPR2, IWS1, JAGN1, JAM3, JHY, JPH2, JPT1, KARS1, KCNG1, KCNK6, KCNMB4, KCTD5, KCTD9, KDELR1, KDELR2, KDELR3, KDM5A, KDSR, KHDRBS1, KIAA2013, KIF1C, KIF26B, KIF3B, KIF5B, KIF7, KIFBP, KLB, KLC1, KLF15, KLF8, KLHL5, KLHL9, KPNB1, KXD1, LACTB2, LAMA1, LAMC1, LAMC2, LAMP2, LAMTOR1, LAMTOR5, LAPTM4A, LARS1, LASP1, LBH, LCOR, LDHA, LDOC1, LEPROTL1, LGALS1, LIFR, LIMA1, LIMS1, LIX1L, LMAN1, LMAN2, LMCD1, LMF2, LMO7, LMOD1, LOC112694756, LONRF2, LOX, LOXL1, LOXL2, LPAR1, LRCH1, LRRC41, LRRC59, LRRC70, LRRC8E, LRRFIP1, LRRFIP2, LSG1, LSM4, LTBP1, LTBP2, LTBR, LYZ, LZTR1, MACROH2A1, MAEA, MAGED1, MAGED2, MAGED4, MAGED4B, MAGT1, MAML2, MAN1A2, MANF, MAP2K2, MAP3K20, MAP4, MAP4K4, MAPK1, MAPK11, MAPK12, MAPRE1, MARCHF4, MARCKS, MARS1, MARVELD1, MAT2A, MAT2B, MATN3, MATR3, MB21D2, MBD2, MBOAT1, MBTPS1, MCAM, MCFD2, MCL1, MCM4, MCM5, MCM6, MCM7, MCUB, MDFI, MDFIC, MDH2, ME1, MED13, MED27, MED28, MED8, MERTK, MESD, METTL21A, MFAP1, MFAP2, MFAP4, MFGE8, MGAT2, MGAT3, MGAT4A, MGST1, MIB1, MICAL1, MICAL2, MID2, MIF, MIS18BP1, MLEC, MLYCD, MMADHC, MMP1, MMP14, MMP16, MMP2, MMRN2, MMUT, MOCOS, MOCS1, MORF4L1, MORF4L2, MOXD1, MPC1, MPDU1, MPG, MPRIP, MPZL1, MRC2, MRFAP1, MRPL12, MRPL15, MRPL17, MRPL18, MRPL27, MRPL3, MRPL37, MRPL51, MRPS15, MRPS16, MRPS21, MRPS23, MRPS24, MRTO4, MSANTD2, MSMO1, MSN, MT1E, MT2A, MTCH1, MTCL1, MTG1, MTPN, MVP, MXI1, MXRA7, MYBL2, MYDGF, MYH9, MYL6, MYL6B, MYL9, MYO1E, NAA10, NABP1, NACA, NACC2, NAGK, NANS, NAP1L1, NAT14, NBPF14, NBPF20, NBPF9, NBR1, NCAPH, NCKAP1, NCKAP5L, NCLN, NDFIP1, NDN, NDST1, NDUFA10, NDUFA11, NDUFA5, NDUFAF8, NDUFB2, NDUFB5, NDUFC2, NDUFS2, NDUFS8, NDUFV2, NECTIN3, NEDD8, NELFCD, NET1, NFU1, NGRN, NHLRC2, NHP2, NIBAN2, NIFK, NINJ1, NIP7, NIPBL, NIPSNAP2, NLN, NME1, NME2, NMT1, NMUR1, NNMT, NOB1, NOC2L, NOL7, NOMO1, NOMO2, NONO, NOP10, NOP16, NOP56, NOP58, NOS3, NOTCH2, NPAS2, NPHP4, NPM1, NPM3, NPRL3, NPTN, NQO1, NR2F2, NRDC, NRP1, NRROS, NT5C2, NT5DC1, NT5E, NTN1, NUAK1, NUCB2, NUCKS1, NUCLEOLIN, NUDC, NUDCD3, NUFIP2, NUP205, NUP93, NUTF2, NXN, OAT, ODC1, OIP5, OLFML3, OSBP, OSMR, OST4, OSTC, OTUB1, OTUD1, OTULIN, OXA1L, OXR1, OXSR1, P3H1, P3H3, P3H4, P4HA1, P4HA2, P4HA3, P4HB, PA2G4, PABIR1, PAF1, PAGR1, PAICS, PAIP2, PAK2, PALLD, PANX1, PAPPA, PAPSS2, PARK7, PARM1, PARP1, PARP4, PARVA, PCBP1, PCBP2, PCDH18, PCGF5, PCMT1, PCOLCE, PCYOX1, PDAP1, PDCD4, PDCD5, PDE4DIP, PDGFRA, PDHA1, PDIA3, PDIA4, PDIA6, PDK3, PDLIM1, PDLIM2, PDLIM3, PDLIM4, PDLIM7, PDZD11, PDZD8, PEA15, PEBP1, PECAM1, PELI1, PERP, PES1, PEX26, PFKM, PFN1, PFN2, PGAM1, PGD, PGGT1B, PGLS, PGM2, PGM3, PGP, PGRMC1, PGRMC2, PGS1, PHB1, PHB2, PHC2, PHC3, PHETA2, PHF3, PHIP, PHLDA2, PHLDB1, PHYH, PIAS3, PIEZO2, PIGG, PIGK, PIK3C2A, PIK3R2, PIK3R4, PIM3, PIP4P2, PIP5K1C, PIR, PITRM1, PITX2, PJA2, PKM, PLA2G12A, PLAAT3, PLCG2, PLEC, PLEKHF2, PLEKHG3, PLEKHJ1, PLIN3, PLIN5, PLOD1, PLOD3, PLP2, PLPP1, PLSCR3, PLSCR4, PLXND1, PMM2, PMPCB, PNISR, PODN, POFUT1, POFUT2, POGLUT3, POLDIP2, POLE, POLQ, POLR1A, POLR1E, POLR2A, POLR2B, POLR2C, POLR2E, POLR2G, POLR2L, POLR2M, POLR3A, POLR3D, POLR3G, POMP, POP4, POP7, POSTN, PPIA, PPIB, PPIC, PPM1A, PPM1G, PPP1CA, PPP1R14B, PPP1R15B, PPP2CB, PPP2R1A, PPP3R1, PPP6C, PRAF2, PRDX1, PRDX2, PRDX4, PRELID1, PREP, PRKAR1A, PRKCSH, PRKDC, PRMT1, PRMT6, PROCR, PRORP, PROS1, PRPF19, PRPF40A, PRPF6, PRPF8, PRR16, PRRC1, PRRX1, PRSS12, PRSS23, PSAP, PSD3, PSMA1, PSMA5, PSMA7, PSMB1, PSMB2, PSMB3, PSMB4, PSMB5, PSMB6, PSMB7, PSMC1, PSMC2, PSMC3, PSMC4, PSMC5, PSMD1, PSMD13, PSMD14, PSMD2, PSMD3, PSMD4, PSMD5, PSMD7, PSMD8, PSME3, PSMF1, PTBP1, PTDSS1, PTEN, PTGER2, PTGER4, PTGES, PTGFRN, PTGS1, PTPN14, PTPN4, PTPRS, PTRH2, PTTG1IP, PTX3, PUM3, PURA, PWP1, PXDC1, PXDN, PYCR1, PYGB, QARS1, QDPR, QSOX1, QSOX2, R3HDM1, RAB10, RAB11A, RAB11B, RAB11FIP5, RAB12, RAB14, RAB1A, RAB1B, RAB21, RAB34, RAB3B, RAB3GAP1, RAB3GAP2, RAB5A, RAB5C, RAB6A, RAB7A, RAB8A, RABAC1, RABEPK, RAC1, RAC2, RAD23B, RAD50, RALBP1, RAN, RAP2A, RARS1, RASGRF2, RASL10B, RBCK1, RBM15B, RBM3, RBM39, RBM4, RBPMS, RCC1L, RCN1, RCN2, RCN3, RDH10, RDH11, RDX, REEP3, REEP5, RELL1, RER1, RERE, RETSAT, REXO2, RGCC, RGS4, RHBDF1, RHEB, RHOA, RHOBTB3, RHOC, RHOG, RHOQ, RHOU, RIDA, RMDN1, RMND5A, RNF114, RNF125, RNF139, RNF141, RNF146, RNF150, RNF20, RNPC3, RNPEP, RPA1, RPAP2, RPL13A, RPL14, RPL22L1, RPL26, RPL27, RPL34, RPL36AL, RPL41, RPL7, RPLP2, RPN1, RPN2, RPS10, RPS10-NUDT3, RPS15, RPS19, RPS19BP1, RPS24, RPS27, RPS27A, RPS27L, RPS6KA2, RPS6KA5, RRAGA, RRAGC, RRBP1, RRP36, RRP7A, RRP9, RRS1, RSPRY1, RSU1, RTCB, RTF1, RTF2, RTL6, RTL8C, RTN4, RTRAF, RUVBL2, S100A10, S100A11, S100A16, S100A4, S100A6, S1PR2, SAA2, SAE1, SAP18, SAP30L, SARNP, SARS1, SAT1, SAV1, SCAF11, SCAMP2, SCARB2, SCFD2, SCPEP1, SDC1, SDC2, SDCBP, SDF2L1, SDHB, SDHD, SDK1, SEC11A, SEC13, SEC14L1, SEC14L2, SEC22B, SEC23A, SEC31A, SEC31B, SEC61A1, SEC61B, SEC61G, SEC62, SEC63, SEL1L, SELENBP1, SELENOF, SELENOH, SELENOM, SELENOP, SELENOS, SELENOW, SEM1, SEPTIN11, SEPTIN2, SEPTIN9, SERBP1, SERINC2, SERINC3, SERPINE1, SERPINE2, SERPINH1, SETD7, SF3A3, SF3B1, SF3B2, SF3B3, SF3B4, SF3B5, SFT2D2, SFXN3, SGCB, SGPL1, SGSH, SGSM3, SGTA, SH3BGRL, SH3BGRL3, SH3GL1, SH3GLB1, SH3KBP1, SH3PXD2A, SH3PXD2B, SHKBP1, SIDT2, SIGMAR1, SIK2, SIPA1L3, SIX4, SKIC3, SKP1, SLAIN2, SLC16A1, SLC16A3, SLC20A1, SLC25A1, SLC25A10, SLC25A15, SLC25A16, SLC25A22, SLC25A23, SLC25A36, SLC25A4, SLC25A43, SLC25A5, SLC29A1, SLC29A4, SLC30A9, SLC31A1, SLC35A4, SLC35B3, SLC35E1, SLC35F5, SLC38A10, SLC39A1, SLC39A13, SLC39A14, SLC39A6, SLC39A7, SLC44A1, SLC71A1, SLC7A1, SLCO4A1, SMAD4, SMARCA5, SMARCC1, SMARCE1, SMYD2, SMYD5, SNAI2, SND1, SNRNP200, SNRNP25, SNRPA1, SNRPC, SNRPD1, SNRPD3, SNU13, SNX1, SNX17, SNX2, SNX3, SNX6, SOAT1, SOD3, SON, SORD, SORL1, SOS1, SOS2, SPARC, SPCS1, SPHK1, SPN, SPNS2, SPOCK1, SPPL3, SPRED1, SPRING1, SPRY1, SPRY2, SPSB1, SPTBN1, SPTLC1, SPTY2D1, SQLE, SRGAP1, SRM, SRP14, SRP68, SRP72, SRPRA, SRPRB, SRPX2, SRSF5, SRSF9, SSR1, SSR2, SSR3, SSRP1, SSU72, ST13, STAMBPL1, STARD7, STAT1, STC1, STC2, STIP1, STMP1, STOML2, STRAP, STT3A, STUB1, STX12, STX7, STXBP1, STXBP3, SUCLA2, SUCLG1, SUCLG2, SUMO2, SUPT16H, SURF4, SVEP1, SWAP70, SWI5, SYF2, SYNCRIP, SYNGR1, SYNGR2, SYNJ2, SYNJ2BP, SYNM, SYNPO, SYNPO2, SYPL1, TACC2, TAF15, TAF7, TAF9, TAF9B, TAGLN, TAGLN2, TALDO1, TANGO6, TARDBP, TATDN2, TAX1BP3, TBC1D9, TBCB, TBL3, TCEAL4, TCEAL9, TCF25, TCP1, TCTA, TEAD3, TEF, TENT5A, TENT5B, TENT5C, TERF2IP, TEX261, TF, TGFBI, THBS1, THBS2, THOP1, THY1, TIGAR, TIMM13, TIMM17A, TIMM23, TIMM44, TIMM50, TIMMDC1, TIMP1, TIMP2, TIPE3, TLCD5, TLE5, TLN1, TM4SF1, TM9SF2, TMBIM4, TMBIM6, TMCC3, TMED10, TMED2, TMED3, TMED7-TICAM2, TMED9, TMEM109, TMEM115, TMEM119, TMEM120B, TMEM127, TMEM147, TMEM158, TMEM165, TMEM167A, TMEM170B, TMEM171, TMEM204, TMEM208, TMEM230, TMEM248, TMEM260, TMEM263, TMEM33, TMEM43, TMEM47, TMEM50A, TMEM98, TMSB10, TNFRSF10D, TNFSF12, TNPO1, TNPO3, TNS2, TOB1, TOMM22, TOMM5, TOMM6, TOR1A, TP53I3, TP53RK, TPBG, TPD52L1, TPD52L2, TPGS2, TPI1, TPM1, TPM2, TPM3, TPM4, TPP1, TRA2A, TRAF7, TRAM1, TRAM2, TRAPPC1, TRIAP1, TRIM28, TRIM44, TRIM8, TRIP6, TRMT61A, TRNP1, TRPV4, TRUB2, TSC22D1, TSC22D2, TSG101, TSLIG3A, TSNAX, TSPAN13, TSPAN3, TSPAN33, TSPAN5, TSPAN6, TSPAN9, TSPYL1, TSR1, TSR3, TTC14, TTLL12, TTLL5, TTYH3, TUBA1A, TUBA1C, TUBB3, TUBB6, TUBGCP2, TUFM, TUSC3, TWIST2, TWSG1, TXN, TXN2, TXNDC11, TXNDC12, TXNDC17, TXNDC5, TXNDC9, TXNL1, TXNL4A, TXNRD1, TYRO3, U2AF2, UACA, UBA1, UBA52, UBB, UBC, UBE2L3, UBE2M, UBE2Q1, UBE2R2, UBE2S, UBE2Z, UBE4A, UBFD1, UBL3, UBL4A, UBQLN2, UBR1, UBXN4, UCHL1, UCK2, UCP2, UFD1, UFL1, UGDH, UGGT1, UGGT2, UNC119B, UNC13D, UQCC2, UQCR11, UQCRC2, UQCRFS1, UQCRQ, URB1, USP31, USP34, USP5, USP9X, UTP18, UTP20, UTP3, VAMP2, VAMP3, VAMP8, VAPB, VCAN, VCL, VCP, VDAC1, VDAC3, VIM, VKORC1, VPS25, VPS35, VPS35L, VPS4A, VTI1B, VWA1, VWA8, VWF, WAC, WASF3, WASL, WBP1, WBP2, WDR1, WDR13, WDR18, WDR3, WDR43, WDR55, WDR7, WDR75, WDR82, WDR83OS, WIPI1, WNT5A, WNT5B, WSB2, XRCC5, XRCC6, XRN2, XYLT1, YARS1, YIF1A, YIF1B, YIPF3, YIPF4, YIPF5, YKT6, YME1L1, YPEL1, YPEL5, YWHAE, YWHAG, YWHAQ, YWHAZ, ZBED4, ZBTB10, ZC3H6, ZDHHC8, ZDHHC9, ZFAND5, ZFC3H1, ZFP36L2, ZFP64, ZFYVE21, ZMYND11, ZNF22, ZNF239, ZNF354B, ZNF397, ZNF469, ZNF506, ZNF598, ZNF622, ZNHIT1

Column: fcell-11-1065050.nxml--HUGO_ID
Caption: The GO term GO:2000736 included 23 genes that belonged to the proteasomal degradation pathway (**Table1**)  List of DEGs belonging to the proteasomal degradation pathway identified in the GO enrichment analysis (GO:2000736)PSMA1PSMA5PSMA7PSMB1PSMB2PSMB3PSMB4PSMB5PSMB6PSMB7PSMC1PSMC2PSMC4PSMC5PSMD1PSMD2PSMD3PSMD4PSMD5PSMD7PSMD8PSMD13PSMD14
Genes (23): PSMA1, PSMA5, PSMA7, PSMB1, PSMB2, PSMB3, PSMB4, PSMB5, PSMB6, PSMB7, PSMC1, PSMC2, PSMC4, PSMC5, PSMD1, PSMD13, PSMD14, PSMD2, PSMD3, PSMD4, PSMD5, PSMD7, PSMD8
